Paper: PMC6771308
Source: Rummagene, which extracts columns of genes from supplementary tables. Genes are given as human symbols even where the study used another organism, and not in the table's order.

Column: fnins-13-00937.nxml--Gene
Caption: analysis, we identified three co-occurrence pairs among ABCC8, KLKB1, IL13RA2, ATRX, DAXX, and MEN1 (**Table 4**)  Co-occurrence/mutual exclusivity analysis among ABCC8, KLKB1, IL13RA2, and 3 PanNET-related genesMEN1DAXXKLKB1IL13RA2ATRX
Genes (5): ABCC8, GAPDH, IL13RA2, KLKB1, PCSK2

Column: fnins-13-00937.nxml--Symbol
Genes (5): ABCC8, IL13RA2, ISL1, KLKB1, PCSK2

Column: fnins-13-00937.nxml--Gene_A
Genes (5): ABCC8, ATRX, DAXX, KLKB1, MEN1

Column: fnins-13-00937.nxml--Gene_B
Genes (5): ATRX, DAXX, IL13RA2, KLKB1, MEN1
